Paper: PMC13558851
Source: Rummagene, which extracts columns of genes from supplementary tables. Genes are given as human symbols even where the study used another organism, and not in the table's order.

Column: v1.xml-TABLE_1-Abbreviation
Genes (17): A4GALT ABCA12 CST6 DHCR7 FDPS HMGCR HSD17B7 LDLR LSS MBTPS1 MBTPS2 MSMO1 MSX2 PMVK SCAP STS SUMF1

Column: v1.xml-TABLE_1-Abbreviation_1
Genes (16): CYP51A1 EBP FDPS GGPS1 KLHL27 MBTPS2 MVD MVK NSDHL SC5D SQLE SREBF1 STS SULT2B1 TGM1 TM7SF2
